Source: Rummagene, which extracts columns of genes from supplementary tables. Genes are given as human symbols even where the study used another organism, and not in the table's order.

Genes (282): A1BG, A2M, ABRACL, ACTBL2, ACTG2, ADAMTS13, ADAMTS8, ADIPOQ, AFM, AGA, AGT, AHSG, ALB, ALDOB, AMBP, ANGPTL3, ANPEP, APCS, APOA1, APOA2, APOA4, APOB, APOC1, APOC3, APOD, APOE, APOF, APOH, APOM, ARHGDIB, ARID1B, ATRN, AZGP1, B2M, BASP1, BCHE, BLTP1, BLVRB, C1QA, C1QB, C1QC, C1R, C1RL, C1S, C1orf56, C2, C3, C4A, C4BPA, C4B_2, C5, C6, C7, C8A, C8B, C8G, C9, CA1, CA2, CALR, CAMP, CAT, CAVIN2, CBY3, CD14, CD59, CD5L, CDH13, CFAP184, CFB, CFD, CFH, CFHR1, CFHR5, CFI, CFL1, CFP, CHGA, CLEC3B, CLU, CNDP1, COL1A1, COL1A2, COL2A1, COL4A2, COL6A1, COLEC10, COMP, COQ4, CORO1A, CP, CPB2, CPN1, CPN2, CRB1, CSNK1E, CST3, CST6, CSTA, DAG1, DBH, DMKN, DNAH6, DSG2, ECM1, EFEMP1, ENO1, EXOC4, F10, F11, F12, F13A1, F13B, F2, F5, F9, FAM43B, FBLN1, FBN1, FCN3, FETUB, FGA, FGB, FGG, FKBP1A, FN1, FTH1, FTL, GATAD2B, GC, GGH, GIP, GLIPR2, GNPTG, GP5, GPLD1, GPX3, GRN, GSN, GZMH, HGFAC, HP, HPX, HRG, HSPA5, HSPA9, HSPG2, HYOU1, ICAM1, IGFBP2, IGFBP4, IGFBP5, IGFBP6, IGL, IGLL5, INHBC, INHBE, ITIH1, ITIH2, ITIH4, IVL, JCHAIN, KLKB1, KNG1, KRT1, KRT6B, KRT9, LBP, LCAT, LCN2, LCP1, LDHB, LGALS3BP, LPA, LRG1, LRRC7, LTBP4, LUM, LYZ, MASP1, MBL2, MCAM, MINPP1, MSN, MST1, NCAM1, NENF, NLRP5, NPPA, OAF, ORM1, ORM2, P4HB, PCSK9, PDIA3, PDLIM1, PEBP1, PEBP4, PFN1, PLG, PLGLB2, PLS1, PLTP, PLXDC2, PON1, PPBP, PRAP1, PRDX1, PRDX2, PRG4, PROS1, PTGDS, QSOX1, RARRES2, RBP4, RCOR2, RNASE1, RNASE2, S100A6, S100A8, S100A9, S100P, SAA1, SAA2-SAA4, SAA4, SBSN, SCYL2, SELENBP1, SELENOP, SERPINA1, SERPINA10, SERPINA3, SERPINA4, SERPINA5, SERPINA6, SERPINA7, SERPINC1, SERPIND1, SERPINF1, SERPINF2, SFTPD, SH3BGRL, SH3BGRL2, SH3BGRL3, SHBG, SHROOM3, SLC38A10, SLPI, SNCA, SNCB, SOD1, SOD3, SPARC, SPARCL1, SPINK1, SPINK5, SRGN, SSC5D, TF, TFRC, TGFBI, TGOLN2, THBS1, THBS4, TIMP2, TNFRSF12A, TNN, TNXB, TP73, TTR, UBLCP1, USP24, USP30, VASN, VCL, VIM, VNN1, VOPP1, VTN, VWF, YWHAZ, ZYX
Column: 41598_2018_24270_MOESM18_ESM.xlsx-PCa7_UNB-BestGeneName
Caption: Dataset 1Q

Genes (292): A1BG, A2M, ABTB3, ACAT1, ACTBL2, ACTG2, ADAMTS13, ADAMTSL4, ADIPOQ, AFM, AGT, AHSG, ALB, ALCAM, ALDOC, AMBP, ANG, ANP32A, ANPEP, APCS, APOA1, APOA2, APOA4, APOB, APOC1, APOC3, APOD, APOE, APOF, APOH, APOM, ARG1, ARHGDIA, AZGP1, B2M, BASP1, BCHE, BST1, C1QA, C1QB, C1QBP, C1QC, C1R, C1RL, C1S, C2, C3, C4A, C4BPA, C4B_2, C5, C6, C7, C8A, C8B, C8G, C9, CA1, CALB2, CALML5, CALR, CALU, CAPZA1, CAT, CBX1, CCDC126, CD14, CD44, CD59, CD5L, CD93, CDH13, CDH5, CDSN, CEACAM1, CEP112, CFAP184, CFB, CFD, CFH, CFHR1, CFHR4, CFHR5, CFI, CFP, CLEC3B, CLU, CNDP1, COL6A1, COMP, CP, CPB2, CPN1, CPN2, CST3, CST6, CSTB, CTBS, DAG1, DBH, DES, DPP4, DSG1, DSP, DYNC2H1, ECM1, EEF1B2, EFEMP1, ENO1, F10, F12, F13A1, F13B, F2, F5, F9, FABP5, FBLN1, FBN1, FCGBP, FCGR3A, FCGR3B, FCN3, FETUB, FGA, FGB, FGL2, FN1, FTH1, FTL, GC, GGH, GLIPR2, GP1BA, GP5, GPLD1, GPX3, GSN, GZMH, H4C1, HGFAC, HLA-B, HMGB1, HNRNPA2B1, HP, HPX, HRG, HSPA1L, HSPA2, HSPA5, HYOU1, ICAM1, ICAM2, IGFBP4, IGFBP6, IGL, IGLL5, ITIH1, ITIH2, ITIH4, JCHAIN, JUP, KALRN, KHSRP, KLKB1, KNG1, KRT1, KRT13, KRT15, KRT2, KRT23, KRT6B, KRT76, KRT9, LAMA5, LBP, LCAT, LCP1, LDHB, LGALS3BP, LGI2, LMNA, LPA, LRG1, LRP1, LSAMP, LTBP4, LUM, LYZ, MASP1, MBL2, MCAM, MMP9, MST1, MUC16, MYL6B, NCAM1, NOTCH1, NOTCH2, NOTCH3, NUCB1, NUCLEOLIN, OAF, ORM1, ORM2, P4HB, PCOLCE, PDIA3, PDIA4, PEBP4, PI16, PIGR, PIK3IP1, PLG, PLGLB2, PLS1, PLXDC1, PLXDC2, POF1B, PON1, PPBP, PPIA, PPIAL4G, PRDX1, PRDX2, PRG4, PROCR, PROS1, PRSS2, PTGDS, PZP, RBP4, RECK, RNASE1, RNASE2, RNASE4, S100A11, S100A9, S100P, SAA1, SAA2-SAA4, SAA4, SBSN, SELENOP, SERPINA1, SERPINA10, SERPINA3, SERPINA4, SERPINA5, SERPINA6, SERPINA7, SERPINC1, SERPIND1, SERPINE1, SERPINF1, SERPINF2, SERPING1, SET, SETSIP, SH3BGRL3, SHBG, SHROOM3, SLC38A10, SOD2, SPARC, SPARCL1, SPATA31D1, TBXAS1, TF, TFRC, TGFB1, TGFBI, TGOLN2, THBS1, THRAP3, TIMP1, TIMP2, TNFRSF21, TNXB, TRIM37, TRIM71, TTR, VASN, VIM, VNN1, VTN, VWF, YWHAE, YWHAG, YWHAH, YWHAQ, YWHAZ
Column: 41598_2018_24270_MOESM18_ESM.xlsx-PCa7_AAL-BestGeneName
Caption: Dataset 1Q

Genes (270): A1BG, A2M, ACAT1, ACTBL2, ACTG2, ADAMTS13, ADAMTSL2, ADAMTSL4, ADIPOQ, AFM, AGT, AHSG, ALB, ALCAM, ALDOB, ALDOC, ALPL, AMBP, ANG, ANGPTL3, ANPEP, APCS, APOA1, APOA2, APOA4, APOB, APOC1, APOC2, APOC3, APOC4, APOD, APOE, APOH, APOM, ATRN, AZGP1, B2M, B4GAT1, BCHE, BST1, C1QA, C1QB, C1QC, C1R, C1RL, C1S, C2, C3, C4A, C4BPA, C4B_2, C5, C6, C7, C8A, C8B, C8G, C9, CA1, CA2, CAMP, CAT, CCL14, CD14, CD163, CD5L, CDH5, CENPF, CFAP184, CFAP46, CFB, CFD, CFH, CFHR1, CFHR4, CFHR5, CFI, CFP, CLEC3B, CLU, CNTN1, COL6A1, COMP, CP, CPA3, CPB2, CPN1, CPN2, CSF1R, CST3, CST6, CTBS, CTSD, DBH, DPP4, ECM1, EFEMP1, ENPP3, F10, F11, F12, F13A1, F13B, F2, F5, FABP5, FAH, FAM20C, FAM3C, FASTKD3, FBLN1, FBN1, FCGBP, FCGR3A, FCGR3B, FCN2, FETUB, FGA, FGB, FN1, FOLR2, FTL, GC, GGH, GLIPR2, GNPTG, GP5, GPLD1, GPX3, GRHL1, GRN, GSN, GZMH, HBA2, HBB, HERC2, HGFAC, HP, HPX, HRG, HSPA1L, HSPA5, HSPG2, HYDIN, ICAM1, IGFBP5, IGFBP6, IGL, IGLL5, ISLR, ITIH1, ITIH2, ITIH4, JCHAIN, JUP, KIF7, KLK6, KLKB1, KNG1, KRT1, KRT13, KRT15, KRT6B, KRT76, KRT9, LBP, LCAT, LCP1, LDHB, LGALS3BP, LILRA3, LMAN2, LOX, LPA, LRG1, LRP1, LRP1B, LSAMP, LUM, LYZ, MASP1, MASP2, MBL2, MCAM, MCOLN1, MEGF8, MMRN2, MRC2, MSN, MST1, NACA, NCAM1, NEGR1, OAF, OGN, ORM1, ORM2, PAPLN, PCOLCE, PCSK9, PDAP1, PDIA3, PDLIM1, PEAR1, PEBP4, PEPD, PF4, PF4V1, PFN1, PGLYRP1, PIGR, PLBD2, PLG, PLGLB2, PON1, POTEE, POTEF, PPIA, PPIAL4A, PRDX2, PROCR, PROS1, PRSS2, PTGDS, RARRES2, RBP4, RECK, RNASE2, RNASE4, ROBO4, S100A9, SAA1, SAA2, SAA2-SAA4, SAA4, SELENOP, SERPINA1, SERPINA10, SERPINA3, SERPINA4, SERPINA5, SERPINA6, SERPINA7, SERPINC1, SERPIND1, SERPINE1, SERPINF1, SERPINF2, SHBG, SIRPA, SIRPB1, SOD2, SOD3, SPARC, TF, TFRC, TGFBI, THBS1, TIMP1, TIMP2, TLN1, TNXB, TPI1, TTR, VASN, VCAM1, VNN1, VTN, VWF, YWHAZ
Column: 41598_2018_24270_MOESM18_ESM.xlsx-PCa7_PHA-BestGeneName
Caption: Dataset 1Q

Genes (258): A1BG, A2M, ACTBL2, ACTG2, ADAMDEC1, ADIPOQ, AFM, AGA, AGT, AHNAK, AHSG, ALB, AMBP, ANPEP, APCS, APOA1, APOA2, APOA4, APOB, APOC1, APOC3, APOD, APOE, APOF, APOH, ARHGDIB, ATP11A, AZGP1, B2M, BCHE, C1QA, C1QB, C1QC, C1R, C1RL, C1S, C2, C3, C4A, C4BPA, C4B_2, C5, C6, C7, C8A, C8B, C8G, C9, CALM3, CALML5, CALR, CAVIN2, CCDC126, CD14, CD44, CD59, CD5L, CDH13, CDH5, CFB, CFD, CFH, CFHR1, CFI, CFL1, CFP, CHGA, CHGB, CIART, CLEC3B, CLU, CNDP1, COL1A1, COL4A2, COQ4, CORO1A, CP, CPB2, CPN1, CPN2, CRKL, CST3, CSTA, CSTB, CTBS, DAG1, DBH, DBI, DMKN, DNAH3, DNAH7, ECM1, EFEMP1, EHD1, EML5, F10, F11, F12, F13A1, F13B, F2, F5, F9, FABP4, FBLN1, FBLN5, FCGR3A, FETUB, FGA, FGB, FKBP1A, FN1, FTL, GC, GGH, GP5, GPLD1, GPX3, GSN, GUCA2A, HBA2, HBB, HDAC7, HGFAC, HLA-C, HP, HPX, HRG, HSPA5, HSPG2, HYOU1, ICAM2, IGFBP2, IGFBP4, IGFBP5, IGFBP6, IGL, IGLL5, INHBC, ITIH1, ITIH2, ITIH4, IVL, JCHAIN, KLKB1, KNG1, KRT1, KRT13, KRT15, KRT6B, KRT76, LBP, LCAT, LCN2, LCP1, LEAP2, LGALS3BP, LOX, LPA, LRG1, LTBP2, LUM, LYZ, MAN1A1, MARCKS, MASP1, MBL2, MDC1, MSN, MST1, NCK2, NENF, NLRP3, NUMBL, OAF, ORM1, ORM2, PDLIM1, PEBP4, PEX19, PFN1, PI16, PIK3IP1, PLG, PLGLB2, PMP2, PON1, POTEE, POTEF, PPBP, PRAP1, PRG4, PROCR, PROS1, PTGDS, PTPN4, PVALB, QSOX1, RBP4, REG1A, REG1B, RFT1, RNASE2, RNPEP, RUFY2, S100A8, S100A9, SAA1, SAA2, SAA2-SAA4, SAA4, SBSN, SELENOP, SERPINA1, SERPINA10, SERPINA3, SERPINA4, SERPINA5, SERPINA6, SERPINA7, SERPINC1, SERPIND1, SERPINF1, SERPINF2, SH3BGRL, SH3BGRL2, SH3BGRL3, SLC38A10, SLPI, SOD1, SPARC, SPARCL1, SPESP1, SPINK5, SPP1, SRGN, STARD9, TEX15, TF, TFRC, TGFBI, TGOLN2, TIMP1, TIMP2, TLN1, TMSB4X, TNFRSF12A, TPM4, TRIM37, TRIOBP, TTR, TUBB1, VASN, VCL, VTN, VWF, YWHAZ, ZYX
Column: 41598_2018_24270_MOESM10_ESM.xlsx-BPH6_UNB-BestGeneName
Caption: Dataset 1I

Genes (245): A1BG, A2M, ACAT1, ACTBL2, ACTG2, ADAMTS13, ADAMTSL4, ADIPOQ, AFM, AGA, AGT, AHSG, ALB, AMBP, ANPEP, APCS, APOA1, APOA2, APOA4, APOB, APOC1, APOC3, APOD, APOE, APOF, APOH, APOM, ARHGDIB, ATRN, AZGP1, B2M, BASP1, BCAM, BCHE, BST1, C1QA, C1QB, C1QC, C1R, C1RL, C1S, C2, C3, C4A, C4BPA, C4B_2, C5, C6, C7, C8A, C8B, C8G, C9, CA1, CA2, CALR, CAMP, CAT, CAVIN2, CCDC144A, CD14, CD59, CD5L, CDH13, CENPP, CEP350, CFB, CFD, CFH, CFHR1, CFHR5, CFI, CFL1, CFP, CHGA, CLEC3B, CLU, CNDP1, COL1A1, COL1A2, COL3A1, COL4A2, COL6A1, COMP, CORO1A, CP, CPB2, CPN1, CPN2, CSMD3, CST3, CSTA, DAG1, DBH, DOCK1, DOCK5, DSG2, ECM1, EFEMP1, F10, F12, F13B, F2, F5, F9, FBLN1, FBN1, FETUB, FGB, FGG, FGL2, FKBP1A, FN1, FTL, GC, GGH, GLIPR2, GPLD1, GPX3, GSN, GZMH, HDAC7, HGFAC, HP, HPX, HRG, HSPA5, HSPG2, HYDIN, HYOU1, IGFBP2, IGFBP4, IGFBP5, IGFBP6, IGL, IGLL5, INHBC, ITIH1, ITIH2, ITIH4, IVL, JCHAIN, KIF7, KLKB1, KNG1, KRT1, KRT6B, KRT76, KRT9, LBP, LCAT, LCN2, LCP1, LDHB, LGALS3BP, LPA, LRG1, LUM, LYZ, MASP1, MBL2, MCAM, MINPP1, MLX, MSH3, MSN, MST1, MTCL1, MTPN, NACA, NCAM1, NCAN, NENF, ORM1, ORM2, PCOLCE, PDLIM1, PEBP1, PEBP4, PI16, PLG, PLGLB2, PLXDC2, PON1, PPBP, PRAP1, PRDX1, PRDX2, PRG4, PROS1, PSAP, PTGDS, RBP4, RGPD5, RNASE1, S100A8, S100A9, S100P, SAA1, SBSN, SELENOP, SERPINA1, SERPINA10, SERPINA3, SERPINA4, SERPINA5, SERPINA6, SERPINA7, SERPINC1, SERPIND1, SERPINF1, SERPINF2, SERPING1, SH3BGRL, SH3BGRL3, SHBG, SHROOM3, SLC38A10, SLMAP, SLPI, SOD1, SPARC, SPARCL1, SPINK5, SRGN, SSC5D, TECTA, TF, TGFBI, TGOLN2, TIMP2, TMEM132C, TMEM132D, TMSB4X, TNFRSF12A, TNXB, TTR, VASN, VASP, VCL, VNN1, VTN, VWF, YWHAZ, ZYX
Column: 41598_2018_24270_MOESM20_ESM.xlsx-PCa9_UNB-BestGeneName
Caption: Dataset 1S

Genes (213): A1BG, A2M, ACAT1, ACTBL2, ACTG2, ADAMTS13, ADIPOQ, AFM, AGT, AHSG, ALB, ALCAM, AMBP, ANPEP, APCS, APOA1, APOA2, APOA4, APOB, APOC3, APOD, APOE, APOF, APOH, ATRN, AZGP1, B3GNT8, BCAM, BCHE, C1QA, C1QB, C1QC, C1R, C1RL, C1S, C2, C3, C4A, C4BPA, C4B_2, C5, C6, C7, C8A, C8B, C8G, C9, CA1, CASP8AP2, CAT, CCDC126, CD14, CD44, CD5L, CD93, CDH13, CDH5, CFAP161, CFAP184, CFB, CFD, CFH, CFHR1, CFHR5, CFI, CFP, CLEC3B, CLU, CNDP1, COL5A1, COL6A1, COMP, CP, CPB2, CPN1, CPN2, CST3, CST6, CTBS, CWC22, DAG1, DBH, DPEP2, DPP4, ECM1, EFEMP1, ESCO2, F10, F12, F13A1, F13B, F2, F5, F9, FBLN1, FBN1, FCGBP, FCGR3A, FCGR3B, FCN3, FETUB, FGA, FGB, FN1, FTL, GC, GGH, GP1BA, GP5, GPLD1, GPX3, GSN, GZMH, HGFAC, HP, HPRT1, HPX, HRG, HSPA5, HSPA8, HSPA9, HSPG2, HYOU1, ICAM1, ICAM2, IGL, IGLL5, IL18BP, ITIH1, ITIH2, ITIH4, JCHAIN, KLKB1, KNG1, KRT1, KRT13, KRT33A, KRT34, KRT6B, KRT84, LBP, LCAT, LCP1, LDHB, LGALS3BP, LILRA3, LPA, LRG1, LRP1, LSAMP, LUM, LYZ, MASP1, MBL2, MCAM, MST1, NCAM1, NOTCH1, NOTCH2, NOTCH3, ORM1, ORM2, PANK2, PCOLCE, PEPD, PI16, PIK3C2A, PIKFYVE, PLG, PLGLB2, PLTP, PLXDC2, PON1, POTEE, POTEF, PROCR, PROS1, PRSS2, PTGDS, PZP, RBP4, RNASE2, RRP1, RTN4RL2, S100A9, SELENOP, SERPINA1, SERPINA10, SERPINA3, SERPINA4, SERPINA5, SERPINA6, SERPINA7, SERPINC1, SERPIND1, SERPINF1, SERPINF2, SH3YL1, SHBG, SLC38A10, SPARC, TF, TFRC, TGFBI, TIMP1, TIMP2, TNXB, TTR, VASN, VNN1, VTN, VWF, YWHAZ
Column: 41598_2018_24270_MOESM20_ESM.xlsx-PCa9_AAL-BestGeneName
Caption: Dataset 1S

Genes (261): A1BG, A2M, ACTBL2, ACTG2, ADAMTS13, ADAMTSL2, ADAMTSL4, ADIPOQ, AFM, AGT, AHSG, ALB, ALCAM, ALDOC, AMBP, ANG, ANPEP, APCS, APOA1, APOA2, APOA4, APOB, APOC1, APOC2, APOC3, APOC4, APOD, APOE, APOH, APOM, ATRN, AZGP1, B2M, BCHE, C1QA, C1QB, C1QC, C1R, C1RL, C1S, C2, C3, C4A, C4BPA, C4B_2, C5, C6, C7, C8A, C8B, C8G, C9, CA1, CA2, CAMP, CAMTA2, CAT, CCL14, CD14, CD163, CD5L, CDH5, CFB, CFD, CFH, CFHR1, CFHR5, CFI, CFL1, CFP, CILP2, CLASP2, CLEC3B, CLU, CNDP1, CNTN1, COL6A1, COMP, CP, CPB2, CPN1, CPN2, CRTAC1, CST3, CST6, CTBS, CTSD, CTTNBP2, DBH, DNAH3, DNAH7, DPP4, ECM1, EFEMP1, EGFR, ENDOD1, ENPP2, EXTL2, F10, F11, F12, F13A1, F13B, F2, F5, FAH, FAM3C, FBLN1, FBN1, FCGBP, FCGR3A, FETUB, FGA, FGB, FN1, FTL, GAS6, GC, GGH, GLIPR2, GNPTG, GP1BA, GP5, GPLD1, GPX3, GRN, GSN, GZMH, HBB, HGFAC, HLA-C, HP, HPX, HRG, HSPA5, HSPG2, HYOU1, ICAM1, IGFBP5, IGFBP6, IGL, IGLL5, ISLR, ITIH1, ITIH2, ITIH4, JCHAIN, KLKB1, KNG1, KRT1, KRT13, KRT2, KRT6B, KRT76, LAMA5, LAMB1, LBP, LCAT, LCP1, LDHB, LGALS3BP, LILRA3, LMAN2, LPA, LRG1, LRRC7, LSAMP, LUM, LYZ, MASP1, MBL2, MCAM, MEGF10, MEGF8, MSN, MST1, NAV3, NCAM1, NEGR1, OAF, OGN, ORM1, ORM2, PCOLCE, PCSK9, PDIA3, PDLIM1, PEAR1, PEBP1, PEBP4, PEPD, PF4, PF4V1, PFN1, PI16, PLG, PLGLB2, PLTP, PLXNA4, PON1, POTEE, POTEF, PPBP, PPIA, PPRC1, PRDX1, PRDX2, PROCR, PROS1, PRSS2, PTGDS, PZP, RARRES2, RBP4, RNASE1, RNASE2, RNASE4, RNPEP, ROBO4, RSU1, RTN4RL2, S100A8, SAA1, SAA2-SAA4, SAA4, SELENOP, SEMG2, SERPINA1, SERPINA10, SERPINA3, SERPINA4, SERPINA5, SERPINA6, SERPINA7, SERPINC1, SERPIND1, SERPINE1, SERPINF1, SERPINF2, SHBG, SIRPB1, SOD2, SOD3, SPARC, TBC1D22B, TENM3, TF, TFRC, TGFBI, THBS4, TIMP1, TPI1, TRIM61, TTR, TUFM, VASN, VCAM1, VNN1, VTN, VWF, YWHAZ
Column: 41598_2018_24270_MOESM20_ESM.xlsx-PCa9_PHA-BestGeneName
Caption: Dataset 1S

Genes (239): A1BG, A2M, ACTBL2, ACTG2, ADAMTS13, ADAMTSL4, ADIPOQ, AFM, AGT, AHSG, ALB, AMBP, APCS, APOA1, APOA2, APOA4, APOB, APOC1, APOC3, APOD, APOE, APOF, APOH, ARHGDIB, ASXL1, AZGP1, B2M, BASP1, BCHE, BLVRB, C1QB, C1QC, C1R, C1RL, C1S, C1orf56, C2, C3, C4A, C4BPA, C4B_2, C5, C5orf22, C6, C7, C8A, C8B, C8G, C9, CA1, CA2, CADPS, CALR, CARD10, CAT, CAVIN2, CBLN4, CCDC88C, CD14, CD59, CD5L, CDH13, CDH5, CFAP184, CFB, CFD, CFH, CFHR1, CFHR5, CFI, CFL1, CFP, CHGA, CLEC3B, CLU, CNDP1, COL1A1, COL1A2, COL2A1, COL3A1, COL4A2, COMP, CORO1A, CORO6, CP, CPB2, CPN1, CPN2, CST3, CST6, DBH, DBI, DNAJB11, DOCK11, DSG2, DTX3L, ECM1, EFEMP1, F10, F12, F13A1, F13B, F2, F5, F9, FBLN5, FETUB, FGB, FGL2, FKBP1A, FMN1, FN1, FTH1, FTL, GC, GGH, GLIPR2, GPLD1, GPX3, GSN, GZMH, HGFAC, HP, HPX, HRG, HSPA5, HSPG2, HYOU1, ICAM2, IGF2, IGFBP2, IGFBP4, IGFBP5, IGFBP6, IGL, IGLL5, ITIH1, ITIH2, ITIH4, IVL, JCHAIN, JRK, KALRN, KLKB1, KNG1, KRT1, KRT6B, LBP, LCAT, LCP1, LDHB, LPA, LRG1, LUM, LYZ, MAP3K14, MAP4, MASP1, MBL2, MINPP1, MST1, MTR, NCAM1, NENF, NRG3, OAF, ORM1, ORM2, PARG, PCOLCE, PDLIM1, PEBP1, PEBP4, PFN1, PI16, PLG, PLGLB2, PON1, PPBP, PRAP1, PRDX1, PRDX2, PRG4, PROS1, PTGDS, PTPN4, PVR, PZP, RBP4, RNASE1, S100A8, S100A9, S100P, SBSN, SELENOP, SERPINA1, SERPINA10, SERPINA3, SERPINA4, SERPINA5, SERPINA6, SERPINA7, SERPINC1, SERPIND1, SERPINE1, SERPINF1, SERPINF2, SH3BGRL, SH3BGRL2, SH3BGRL3, SHBG, SHROOM3, SLC38A10, SLPI, SNCA, SOD1, SPARC, SPARCL1, SPINK5, SRGN, SSC5D, TF, TFF1, TGFBI, TGOLN2, THBS1, THBS4, TIMP2, TNXB, TRIM37, TRIM61, TTR, VASN, VCL, VOPP1, VTN, VWF, YWHAZ, ZYX
Column: 41598_2018_24270_MOESM21_ESM.xlsx-PCa10_UNB-BestGeneName
Caption: Dataset 1T

Genes (217): A1BG, A2M, ACTBL2, ACTG2, ADAMTS13, ADAMTSL4, ADIPOQ, AFM, AGT, AHSG, ALB, ALCAM, AMBP, ANPEP, APCS, APOA1, APOA2, APOA4, APOB, APOC3, APOD, APOE, APOF, APOH, ATF6, AZGP1, B2M, BCHE, C1QA, C1QB, C1QC, C1R, C1RL, C1S, C2, C3, C4A, C4BPA, C4B_2, C5, C6, C7, C8A, C8B, C8G, C9, CA1, CALR, CALU, CAT, CCDC126, CD14, CD300A, CD44, CD59, CD5L, CD93, CDH13, CDH5, CFB, CFD, CFH, CFHR1, CFHR5, CFI, CFL1, CFP, CLEC3B, CLU, COMP, CP, CPB2, CPN1, CPN2, CST3, CST6, CTBS, CTSZ, DBH, DSG2, DUS2, ECM1, EFEMP1, F10, F11, F12, F13B, F2, F5, F9, FBLN1, FBN1, FCGBP, FCGR3A, FCGR3B, FCN3, FETUB, FGA, FN1, FTL, GC, GGH, GP1BA, GP5, GPLD1, GPX3, GRN, GSN, GZMH, HGFAC, HMGB2, HNRNPA2B1, HP, HPX, HRG, HSPA5, HSPG2, HYOU1, ICAM1, ICAM2, IGL, IGLL5, IRS1, ITIH1, ITIH2, ITIH4, JCHAIN, KLKB1, KNG1, KRT1, KRT13, KRT6B, LBP, LCAT, LCP1, LDHB, LGALS3BP, LPA, LRG1, LRRC9, LSAMP, LUM, LYZ, MASP1, MBL2, MCAM, MRC2, MST1, NCAM1, NOTCH1, NOTCH2, NOTCH3, NUCLEOLIN, OAF, ORM1, ORM2, PCOLCE, PCSK1N, PDIA4, PDLIM1, PEAR1, PFN1, PI16, PLG, PLGLB2, PLTP, PLXDC2, PON1, PPIA, PRAP1, PRDX1, PRDX2, PROCR, PROS1, PTGDS, PZP, RAD54L, RBP4, RNASE1, RNASE2, RNASE4, ROBO4, RTN4RL2, S100A9, SELENOP, SERPINA1, SERPINA10, SERPINA3, SERPINA4, SERPINA5, SERPINA6, SERPINA7, SERPINC1, SERPIND1, SERPINF1, SERPINF2, SETSIP, SHBG, SOD3, SPARC, TCP11L2, TF, TGFBI, TGOLN2, THBS1, TIMP1, TNFRSF21, TNXB, TTR, VASN, VIM, VNN1, VTN, VWF, YWHAG, YWHAQ, YWHAZ
Column: 41598_2018_24270_MOESM21_ESM.xlsx-PCa10_AAL-BestGeneName
Caption: Dataset 1T

Genes (231): A1BG, A2M, ACAT1, ACTBL2, ACTG2, ADAMTS13, ADAMTSL2, ADAMTSL4, ADIPOQ, AFM, AGT, AHSG, ALB, ALCAM, ALDH16A1, ALDOB, AMBP, ANG, ANPEP, APCS, APOA1, APOA2, APOA4, APOB, APOC1, APOC2, APOC3, APOC4, APOD, APOE, APOH, APOM, ASGR2, ASXL3, AZGP1, B2M, BCHE, BCL2L13, C1QA, C1QB, C1QC, C1R, C1RL, C1S, C2, C3, C4A, C4BPA, C4B_2, C5, C6, C7, C8A, C8B, C8G, C9, CA1, CAMKK1, CAMP, CAT, CCL14, CD14, CD163, CD5L, CDH13, CDH5, CFB, CFD, CFH, CFHR1, CFHR5, CFI, CFP, CLEC3B, CLU, COMP, CP, CPB2, CPN1, CPN2, CRTAC1, CST3, CST6, CTBS, CTSD, CTSH, DBH, DHX58, DNAH11, DPP4, DSG1, ECM1, EFEMP1, EXTL2, F10, F11, F12, F13B, F2, F5, FAH, FBLN1, FCGBP, FCGR2C, FCGR3A, FCGR3B, FETUB, FN1, FTL, GC, GGH, GLIPR2, GP1BA, GP5, GPLD1, GPX3, GSN, GZMH, HGFAC, HP, HPX, HRG, HSPA5, HSPG2, ICAM1, IGFBP5, IGFN1, IGL, IGLL5, ITIH1, ITIH2, ITIH4, JCHAIN, KALRN, KLKB1, KNG1, KRT1, KRT13, KRT15, KRT31, KRT32, KRT33A, KRT33B, KRT34, KRT6B, KRT76, KRT84, LAMB1, LCAT, LCP1, LDHB, LGALS3BP, LPA, LRG1, LRP6, LSAMP, LUM, LYZ, MASP1, MBL2, MCAM, MEGF10, MST1, NCAM1, NEGR1, OAF, OGN, OR2G3, ORM1, ORM2, PCOLCE, PCSK9, PDIA3, PDLIM1, PEPD, PF4, PF4V1, PFN1, PI16, PLG, PLGLB2, PON1, PPIA, PRDX2, PROCR, PROS1, PRSS2, PTGDS, PTPRD, PZP, RARRES2, RBP4, RECK, RNASE2, RNASE4, S100A9, SAA1, SAA2-SAA4, SAA4, SELENOP, SERPINA1, SERPINA10, SERPINA3, SERPINA4, SERPINA5, SERPINA6, SERPINA7, SERPINC1, SERPIND1, SERPINF1, SERPINF2, SH2D3C, SHBG, SIRPB1, SOD3, SPARC, TF, TGFBI, THBS1, TIMP2, TNXB, TOPBP1, TSBP1, TTR, UBR4, VASN, VNN1, VTN, VWF, WDR75, YWHAZ
Column: 41598_2018_24270_MOESM21_ESM.xlsx-PCa10_PHA-BestGeneName
Caption: Dataset 1T

Genes (243): A1BG, A2M, ACAT1, ACTBL2, ACTG2, ADIPOQ, AFM, AGT, AHSG, ALB, ALDOC, AMBP, APCS, APOA1, APOA2, APOA4, APOB, APOC1, APOC3, APOC4, APOD, APOE, APOF, APOH, APOM, ARHGDIB, ATXN2L, AZGP1, B2M, BASP1, BCHE, BIRC6, BLVRB, C1QA, C1QB, C1QC, C1R, C1RL, C1S, C2, C3, C4A, C4BPA, C4B_2, C5, C6, C7, C8A, C8B, C8G, C9, CA1, CA2, CALM3, CALML5, CALR, CAMP, CAT, CAVIN2, CCL14, CD14, CD59, CD5L, CDH13, CDH2, CEP128, CFB, CFD, CFH, CFHR1, CFHR5, CFI, CFL1, CFP, CHGA, CIT, CLEC3B, CLU, CNDP1, COL1A1, COL1A2, COL2A1, COL4A2, CP, CPB2, CPN1, CPN2, CRTAC1, CST3, CST6, DAG1, DBH, DBI, DMKN, DSG2, ECM1, EFEMP1, F10, F11, F12, F13A1, F13B, F2, F5, F9, FAM3C, FAM43B, FAT2, FBLN1, FBN1, FETUB, FGB, FGG, FN1, FTL, GC, GDI1, GGH, GIP, GLIPR2, GNPTG, GPLD1, GPX3, GSN, GZMH, HBB, HGFAC, HNRNPA2B1, HP, HPX, HRG, HSPA5, HSPG2, HYOU1, IGFBP2, IGFBP4, IGFBP5, IGFBP6, IGL, IGLL5, ITIH1, ITIH2, ITIH4, IVL, JCHAIN, KLKB1, KNG1, KRT1, KRT13, KRT32, KRT6B, KRT9, LBP, LCAT, LCN2, LCP1, LDHB, LGALS3BP, LMTK3, LPA, LRG1, LUM, LYVE1, LYZ, MASP1, MBL2, MSN, MST1, MYOM3, NCAM1, NENF, NUCB1, NUCLEOLIN, NWD1, ORM1, ORM2, P4HB, PCOLCE, PDIA3, PDK2, PDLIM1, PEBP4, PFN1, PI16, PKHD1, PLG, PLGLB2, PON1, PPBP, PRAP1, PRDX1, PRDX2, PRG4, PROS1, PTGDS, PZP, RARRES1, RARRES2, RBP4, RNASE1, S100A8, S100A9, SBSN, SELENOP, SERPINA1, SERPINA10, SERPINA3, SERPINA4, SERPINA5, SERPINA6, SERPINA7, SERPINC1, SERPIND1, SERPINF1, SERPINF2, SETSIP, SH3BGRL3, SHBG, SHROOM3, SLC38A10, SOD1, SPARC, SPARCL1, STAG3, SYNE2, TF, TFRC, TGOLN2, THBS1, TIMP2, TNS4, TNXB, TPI1, TTR, VASN, VASP, VNN1, VTN, VWF, YWHAE, YWHAQ, YWHAZ, ZYX
Column: 41598_2018_24270_MOESM13_ESM.xlsx-PCa2_UNB-BestGeneName
Caption: Dataset 1L

Genes (292): A1BG, A2M, ACAT1, ACLY, ACTBL2, ACTG2, ADAMTS13, ADAMTSL2, ADAMTSL4, ADGRV1, ADIPOQ, AFM, AGT, AHSG, ALB, ALCAM, ALDOC, ALPL, AMBP, ANG, ANPEP, APCS, APOA1, APOA2, APOA4, APOB, APOC1, APOC2, APOC3, APOC4, APOD, APOE, APOH, APOM, ATF6, ATRN, AZGP1, B2M, BASP1, BCAM, BCHE, BST1, C1QA, C1QB, C1QC, C1R, C1RL, C1S, C2, C3, C4A, C4BPA, C4B_2, C5, C6, C7, C8A, C8B, C8G, C9, CA1, CA2, CACNA2D1, CALR, CAMP, CASP14, CAT, CCL14, CD14, CD5L, CDH13, CDH5, CFB, CFD, CFH, CFHR1, CFHR5, CFI, CFP, CLEC3B, CLU, CNDP1, CNTN1, COL3A1, COL4A2, COL6A1, COMP, CP, CPB2, CPN1, CPN2, CSF1R, CST3, CST6, CTBS, CTSD, DBH, DNAH17, DNAH5, DPP4, DSG1, DSP, ECM1, EFEMP1, F10, F11, F12, F13B, F2, F5, F8, FBLN1, FBN1, FCGBP, FCGR2C, FCGR3A, FCGR3B, FETUB, FGA, FGB, FLT1, FN1, FTH1, FTL, GC, GGH, GLIPR2, GNPTG, GP1BA, GP5, GPLD1, GPX3, GRHL1, GRN, GSN, GZMH, HBA2, HBB, HBD, HFE, HGFAC, HLA-A, HLA-B, HLA-C, HP, HPX, HRG, HSP90AB1, HSPA5, HSPG2, ICAM1, IGFBP5, IGFBP6, IGL, IGLL5, IL6ST, ISLR, ITIH1, ITIH2, ITIH4, JCHAIN, JUP, KDM6B, KLKB1, KNG1, KRT1, KRT13, KRT15, KRT6B, KRT76, KRT77, KRT78, KRT9, LAMB1, LBP, LCAT, LCP1, LDHB, LGALS3BP, LILRA3, LIMCH1, LPA, LRG1, LRRC7, LSAMP, LSG1, LUM, LYZ, MASP1, MBL2, MCAM, MEGF10, MEGF8, MMP9, MST1, MUC16, NCAM1, NEGR1, NOTCH2, NOTCH3, NUCLEOLIN, OAF, ODAD2, OGN, OIT3, ORM1, ORM2, PARP14, PCOLCE, PCSK9, PDIA3, PDIA4, PEAR1, PEBP4, PEPD, PF4, PF4V1, PFN1, PGAM1, PGAM2, PGAM4, PI16, PIGR, PLA2G7, PLG, PLGLB2, PLXDC2, PON1, POTEE, POTEF, PRDX2, PROCR, PROS1, PRSS2, PTGDS, PZP, RARRES2, RBP4, RECK, RNASE1, RNASE2, RNASE4, RNASET2, ROBO4, RTN4RL2, SAA1, SAA2, SAA2-SAA4, SAA4, SELENOP, SERPINA1, SERPINA10, SERPINA3, SERPINA4, SERPINA5, SERPINA6, SERPINA7, SERPINC1, SERPIND1, SERPINE1, SERPINF1, SERPINF2, SHBG, SHROOM3, SIRPA, SIRPB1, SMARCA4, SOD3, SORBS1, SPARC, TENM3, TF, TFRC, TGFBI, THBS1, TIMP1, TIMP2, TNXB, TTR, VASN, VCAM1, VIM, VNN1, VTN, VWF, YWHAE, YWHAG, YWHAH, YWHAQ, YWHAZ, ZNF367, ZNF70
Column: 41598_2018_24270_MOESM13_ESM.xlsx-PCa2_PHA-BestGeneName
Caption: Dataset 1L

Genes (272): A1BG, A2M, ACTBL2, ACTG2, ADAMTS13, ADAMTS15, ADAMTSL4, ADIPOQ, AFM, AGA, AGT, AHSG, AHSP, AIRE, ALB, AMBP, APCS, APOA1, APOA2, APOA4, APOB, APOC1, APOC3, APOD, APOE, APOF, APOH, APOM, ARHGDIB, AZGP1, B2M, BASP1, BCAM, BCHE, BLVRB, C1QA, C1QB, C1QC, C1R, C1RL, C1S, C1orf56, C2, C3, C4A, C4BPA, C4B_2, C5, C6, C7, C8A, C8B, C8G, C9, CA1, CA2, CALML5, CALR, CAMP, CAT, CAVIN2, CBL, CD14, CD59, CD5L, CDH13, CDH5, CFAP184, CFB, CFD, CFH, CFHR1, CFHR5, CFI, CFL1, CFP, CHGA, CLEC3B, CLU, CNDP1, COL1A1, COL1A2, COL2A1, COL4A1, COL4A2, COL6A1, COMP, COQ4, CORO1A, CP, CPB2, CPN1, CPN2, CRTAC1, CST3, CST6, CSTA, DAG1, DBH, DMKN, DNAJB11, DSG2, ECM1, EFEMP1, ENO1, F10, F12, F13A1, F13B, F2, F5, F9, FABP5, FBLN1, FBN1, FETUB, FGB, FGG, FGL2, FKBP1A, FN1, FTL, GC, GDF11, GGH, GLIPR2, GPLD1, GPX3, GSN, GZMH, HGFAC, HP, HPX, HRG, HSPA5, HSPA8, HSPG2, HTRA1, HYOU1, ICAM1, IGFBP2, IGFBP4, IGFBP5, IGFBP6, IGL, IGLL5, INHBC, INHBE, ITIH1, ITIH2, ITIH4, IVL, JCHAIN, KALRN, KIF7, KLKB1, KNG1, KRT1, KRT6B, KRT76, LBP, LCAT, LCN2, LCP1, LDHB, LGALS3BP, LPA, LRG1, LUM, LYZ, MASP1, MB, MBL2, MC4R, MINPP1, MST1, MSTN, MTPN, NENF, NOTCH2, NUCB1, OAF, ORM1, ORM2, PCARE, PCDH17, PCF11, PCOLCE, PDIA3, PDLIM1, PEBP1, PEBP4, PI16, PLG, PLGLB2, PLS1, PLXDC2, PON1, PON3, PPBP, PPM1E, PRAP1, PRDX1, PRDX2, PRG4, PROS1, PTGDS, PTPRU, QSOX1, RAD23B, RARRES2, RBP4, RNASE1, S100A11, S100A8, S100A9, S100P, SBSN, SELENOP, SERPINA1, SERPINA10, SERPINA3, SERPINA4, SERPINA5, SERPINA6, SERPINA7, SERPINC1, SERPIND1, SERPINF1, SERPINF2, SERPING1, SFTPD, SH3BGRL, SH3BGRL3, SHBG, SLC38A10, SLPI, SNCA, SOD1, SPARC, SPINK1, SPINK5, SRGN, SSC5D, TAGLN, TCOF1, TEX15, TF, TFRC, TGFBI, TGOLN2, THBS1, THBS4, TIMP2, TMSB4X, TNFRSF12A, TNXB, TRHDE, TRIM37, TRIOBP, TTR, VASN, VASP, VCL, VNN1, VOPP1, VTN, VWF, YWHAZ, ZNF217, ZNF624, ZYX
Column: 41598_2018_24270_MOESM19_ESM.xlsx-PCa8_UNB-BestGeneName
Caption: Dataset 1R

Genes (312): A1BG, A2M, ACAT1, ACTBL2, ACTG2, ADAMTS13, ADAMTSL2, ADAMTSL4, ADIPOQ, AFM, AGT, AHSG, ALB, ALCAM, ALDOC, AMBP, ANG, ANGPTL3, ANPEP, APCS, APOA1, APOA2, APOA4, APOB, APOC1, APOC2, APOC3, APOC4, APOD, APOE, APOH, APOM, ATF6, AUTS2, AZGP1, B2M, BCHE, BLVRB, C1QA, C1QB, C1QC, C1R, C1RL, C1S, C2, C3, C4A, C4BPA, C4B_2, C5, C6, C7, C8A, C8B, C8G, C9, CA1, CA2, CACNA2D1, CALR, CALU, CAMP, CASKIN1, CAT, CCL14, CCL5, CD14, CD163, CD44, CD5L, CDH13, CDH5, CFB, CFD, CFH, CFHR1, CFHR4, CFHR5, CFI, CFP, CLEC3B, CLU, CNDP1, CNTN1, COL6A1, COMP, CP, CPB2, CPN1, CPN2, CSF1R, CST3, CST6, CTBS, CTSD, CTSZ, CTTNBP2, DBH, DDAH2, DEFA1B, DEFA3, DPP4, ECM1, EEF1A1, EEF1A2, EFEMP1, ENDOD1, ENO1, ENPP2, EPB41L3, F10, F11, F12, F13A1, F13B, F2, F5, F8, FAH, FAM3C, FBLN1, FCGBP, FCGR2C, FCGR3A, FCGR3B, FETUB, FGA, FGB, FN1, FOLR2, FSIP2, FTL, GAPDHS, GC, GGH, GLIPR2, GNPTG, GP1BA, GP5, GPLD1, GPX3, GRN, GSN, GZMH, HACL2, HBA2, HBB, HGFAC, HLA-B, HLA-C, HNRNPA2B1, HNRNPF, HP, HPX, HRG, HSP90AB1, HSPA1L, HSPA2, HSPA5, HSPA6, HSPA9, HSPG2, HYOU1, ICAM1, ICAM2, IGFBP5, IGL, IGLL5, INPP5D, ISLR, ITIH1, ITIH2, ITIH4, JCHAIN, KALRN, KIF7, KLHL35, KLK6, KLKB1, KNG1, KRT1, KRT18, KRT6B, KRT76, KRT84, KRT9, LBP, LCAT, LCN2, LCP1, LDHB, LGALS3BP, LILRA3, LMAN2, LMNA, LPA, LRG1, LSAMP, LUM, LYZ, MASP1, MBL2, MC1R, MCAM, MCOLN1, MEGF10, MEGF9, MMRN2, MNX1, MRC2, MRPL24, MSN, MST1, MTCL1, MUC5AC, NCAM1, NEGR1, NUCLEOLIN, OAF, OGN, ORM1, ORM2, OSBPL7, P4HB, PAPLN, PCOLCE, PCSK9, PDIA3, PDIA4, PDLIM1, PEAR1, PEBP1, PEBP4, PEPD, PF4, PF4V1, PFN1, PGAM1, PLG, PLGLB2, PLS1, PLXDC2, PON1, POTEE, POTEF, PPIA, PRDX2, PROCR, PROS1, PRSS2, PTGDS, RAPGEFL1, RARRES2, RBM20, RBP4, RECK, RNASE1, RNASE2, RNASE4, ROBO4, S100A8, S100A9, SAA1, SAA2-SAA4, SAA4, SELENOP, SERPINA1, SERPINA10, SERPINA3, SERPINA4, SERPINA5, SERPINA6, SERPINA7, SERPINC1, SERPIND1, SERPINF1, SERPINF2, SETSIP, SHBG, SIRPB1, SOD3, SPARC, SRRM2, SSC5D, TALDO1, TF, TFRC, TGFB1, TGFBI, THBS1, THBS4, TIMP1, TPI1, TRIM37, TTR, TUBA1B, TUBB, TUBB3, TUBB4A, TUBB4B, VASN, VCAM1, VCL, VIM, VNN1, VTN, VWF, WNK1, YWHAG, YWHAH, YWHAQ, YWHAZ
Column: 41598_2018_24270_MOESM19_ESM.xlsx-PCa8_PHA-BestGeneName
Caption: Dataset 1R

Paper: PMC5916935 (part 1 of 3)
